Gene lists read by software from the paper's tables and supplementary files (Rummagene). Names were converted to human gene symbols, whatever the organism studied; row order is not kept.

Genes (31): DHRS4 UBC PGR CDH1 BRCA1 CTBP1 DUSP6 HBA2 HTT AR RBM8A RASSF1 POSTN HPSE EEF1A1 RASA2 MSTN CCR5 NSD2 MET PTEN PLAU KRAS RUNX3 RHPN2 CDKN2A HOXD4 LAT BDNF IL2 FN1
Column: gkw139.nxml--Gene_symbol
Caption: expression that can be passed on to daughter cells during cellular division (reviewed in (**1**)  Mammalian genes transcriptionally regulated by non-coding RNAsEEF1A15′ LTRNOSCDH1BCL-2FN1HTT(Ig)-mu and Ig-gammaCDKN2B+ CDKN2ACDKN2APLAUCCR5BRCA1PGRHDARc-MYCHPV-16AKT-1KRASDUSP6MSTNRUNX37SKc-MetPOSTNHPApgk-1IL2UBCTGFβIIVEGF-ARASSF1ATBCEL/ LRRC35RASA2RHPN2WHSC1HOXD4LTRTAROCT4 and NanogPTENP21P15HBA2DM1/SIX5LAThnRNP-KHOXHIV-1MYCN MYCNOSNBAT-1BDNFDHRS4Kcnq1ot1MoesinCTBP1

Paper: PMC5001580
